Paper: PMC5993671
Source: Rummagene, which extracts columns of genes from supplementary tables. Genes are given as human symbols even where the study used another organism, and not in the table's order.

Column: gim2017159x1.docx-2-Table_S2_1000_growth_associated_genes_from_MedGen_and_OMIM
Caption: Click here for additional data file
Genes (249): AAAS AARS1 AASS ABCA12 ABCB11 ABCB4 ABCB6 ABCB7 ABCC8 ABCD4 ABCG5 ABCG8 ABHD5 ACACA ACAN ACP5 ACTB ACTG1 ADAMTS10 ADAMTS17 ADAMTS2 ADAMTSL2 ADNP ADRB2 ADSL AFF2 AGA AGK AGL AGPS AGRP AKT1 ALDH18A1 ALDH3A2 ALDOA ALG1 ALMS1 ALOX12B ALOXE3 ALPL ALX3 ALX4 AMER1 AMPD2 ANK1 ANKRD11 ANTXR1 AP1S1 AP4B1 AP4E1 AP4S1 AQP2 ARG1 ARHGAP26 ARID1A ARID1B ARL6 ARSB ARSL ARVCF ARX ASAH1 ASCL1 ASL ASPM ASXL1 ATM ATP5F1A ATP6V0A2 ATP6V0A4 ATP6V1B1 ATP7A ATP8A2 ATP8B1 ATPAF2 ATR ATRIP ATRX AUH AUTS2 AVPR2 B3GALT6 B3GAT3 B3GLCT B4GALT7 BANF1 BBIP1 BBS1 BBS10 BBS12 BBS2 BBS4 BBS5 BBS7 BBS9 BCOR BCS1L BDNF BLM BMP1 BMP15 BMP2 BMPER BMPR1A BMPR1B BRAF BRCA1 BRCA2 BRCC3 BRF1 BRIP1 BTK BUB1 BUB1B BUB3 C12orf57 CA2 CA8 CANT1 CASK CASP8 CASR CAV1 CBL CC2D2A CCBE1 CCDC28B CCDC8 CD96 CDAN1 CDC6 CDH3 CDIN1 CDK5RAP2 CDKN1C CDSN CDT1 CENPE CEP135 CEP152 CEP164 CEP290 CEP57 CEP63 CERS3 CFC1 CHCHD10 CHD7 CHRNA1 CHRNB1 CHRND CHRNG CHST14 CHST3 CHSY1 CKAP2L CLCN5 CLCN7 CLCNKB CLMP CLP1 CLPP CNGB3 CNTNAP2 COA8 COG1 COL10A1 COL11A1 COL11A2 COL1A1 COL1A2 COL27A1 COL2A1 COL3A1 COL5A1 COL5A2 COL6A2 COL7A1 COL9A1 COL9A2 COL9A3 COLEC11 COMP COMT COX10 COX14 COX15 COX20 COX6B1 COX7B CPAP CPLANE1 CREBBP CRIPT CRTAP CTC1 CTCF CTDP1 CTLA4 CTNNB1 CTNS CTSA CTSK CUL4B CUL7 CYB5R3 CYP11B1 CYP11B2 CYP19A1 CYP21A2 CYP27B1 CYP2R1 CYP4F22 DCHS1 DCX DDHD2 DDR2 DDX11 DGUOK DHCR24 DHCR7 DHODH DKC1 DLL3 DLX5 DMXL2 DNA2 DNAJC19 DNAJC3 DNASE1 DNMT3B DOK7 DOLK DPP6 DPYD DPYS DSG1 DST DUOX2 DUOXA2 DYM DYNC1H1 DYNC2H1 EBP ECE1 ECEL1 EDN3 EDNRB KNL1

Column: gim2017159x1.docx-2-Table_S2_1000_growth_associated_genes_from_MedGen_and_OMIM_3
Caption: Click here for additional data file
Genes (249): BPNT2 CCNQ EFNB1 EFTUD2 EHHADH EHMT1 EIF2AK3 EIF4A3 ELAC2 ELN ELOVL4 ELP1 EMG1 ENPP1 EP300 EPB42 EPCAM EPG5 EPHX1 ERBB2 ERCC1 ERCC2 ERCC3 ERCC4 ERCC5 ERCC6 ERCC8 ESCO2 EVC EVC2 EXOSC3 EXT1 EXT2 EYA1 FAM111A FAM111B FAM20C FANCA FANCB FANCC FANCD2 FANCE FANCF FANCG FANCI FANCL FANCM FAR1 FARS2 FASTKD2 FAT4 FBN1 FBXL4 FCGR2B FERMT1 FGD1 FGF10 FGF17 FGF23 FGF8 FGFR1 FGFR2 FGFR3 FIG4 FKBP10 FLNA FLNB FLVCR2 FOXE1 FOXRED1 FSHR FTCD FTO FUCA1 G6PC1 G6PC3 G6PD GALNS GAN GATA1 GATA4 GATA6 GBA1 GCK GDF1 GDF5 GDF6 GDNF GFM1 GH1 GHR GHRHR GHSR GJA1 GJB2 GJB3 GJB4 GJB6 GK GLA GLB1 GLE1 GLI2 GLI3 GLIS3 GLYCTK GMPPA GNA11 GNAS GNPAT GNPTAB GNPTG GNRH1 GORAB GP1BB GPC6 GPD1 GPR143 GRHL2 GRIA3 GRM1 GSC GTF2H5 GTPBP3 GUCY2D GUSB GYS2 HADH HARS2 HCCS HCFC1 HDAC4 HDAC6 HDAC8 HERC2 HES7 HESX1 HFE HIRA HLA-DQB1 HMGA2 HMGB3 HMOX1 HNF1B HNF4A HOXD13 HPRT1 HRAS HSD11B2 HSD17B4 HSPG2 HYAL1 HYLS1 IARS2 IBA57 IDH1 IDS IDUA IFIH1 IFITM5 IFT122 IFT140 IFT172 IFT27 IFT43 IFT80 IGBP1 IGF1 IGF1R IGF2 IGHMBP2 IHH IKBKG IL21 IL2RG INPPL1 INS INSR INVS IQCB1 IYD JAG1 JAGN1 KANSL1 KAT6B KCNJ1 KCNJ10 KCNJ11 KCNJ2 KDM5C KDM6A KIF11 KIF1A KIF22 KIF2A KIF5C KIF7 KIFBP KISS1R KIT KLF1 KLLN KMT2A KMT2D KRAS KRT14 KRT5 L1CAM LAMTOR2 LARGE1 LARP7 LARS2 LBR LEMD3 LEPR LFNG LHX3 LHX4 LIAS LIFR LINS1 LIPN LMBR1 LMBRD1 LMNA LMX1B LRBA LRP5 LTBP2 LTBP3 LZTFL1 MAF MAGEL2 MALT1 MAN2B1 MAP2K1 MAP2K2 MARS2 MASP1 MATN3 MBD5 MBTPS2 MC4R MCM4 MCM9 NEXMIF P3H1 WASHC4 WASHC5

Column: gim2017159x1.docx-2-Table_S2_1000_growth_associated_genes_from_MedGen_and_OMIM_6
Caption: Click here for additional data file
Genes (240): MCPH1 MCTP2 MECP2 MED12 MEF2C MESP2 MGAT2 MGP MKKS MKRN3 MKS1 MLXIPL MLYCD MMP13 MMP14 MMP2 MMP9 MOCS1 MOCS2 MPL MPLKIP MPV17 MPZ MRPS22 MT-CO1 MT-CO2 MT-CO3 MT-CYB MT-ND1 MT-ND5 MT-ND6 MTFMT MTR MVK MYCN MYH3 MYH7 MYH8 MYO5B NAA10 NALCN NBAS NBN NDE1 NDN NDST1 NDUFA1 NDUFA10 NDUFA11 NDUFA12 NDUFA2 NDUFA9 NDUFAF1 NDUFAF2 NDUFAF3 NDUFAF4 NDUFAF5 NDUFAF6 NDUFB3 NDUFB9 NDUFS1 NDUFS2 NDUFS3 NDUFS4 NDUFS6 NDUFS7 NDUFS8 NDUFV1 NDUFV2 NEU1 NF1 NFIX NHP2 NIN NIPAL4 NIPBL NKX2-1 NKX2-5 NKX2-6 NKX3-2 NLRC4 NLRP3 NODAL NOG NOP10 NOTCH1 NOTCH2 NOTCH3 NPHP1 NPHP3 NPHP4 NPHS1 NPR2 NR0B1 NR0B2 NR1I3 NR3C2 NR5A1 NRAS NRTN NSD1 NSDHL NSUN2 NT5C2 NUBPL OBSL1 OCRL OFD1 OGDH OPA3 ORC1 ORC4 ORC6 OSTM1 OTX2 PALB2 PAPSS2 PAX1 PAX2 PAX6 PAX8 PCCA PCCB PCNA PCNT PCYT1A PDE11A PDE3A PDE4D PDE6D PDE8B PDGFB PDGFRB PDX1 PET100 PEX1 PEX10 PEX11B PEX12 PEX13 PEX14 PEX16 PEX19 PEX2 PEX26 PEX3 PEX5 PEX6 PEX7 PGAP3 PGK1 PGM1 PGM3 PHC1 PHEX PHF6 PHGDH PHKA2 PHKB PHKG2 PHOX2B PIEZO2 PIGL PIGO PIK3CA PIK3R1 PITX1 PITX2 PKLR PLEC PLEKHM1 PLK4 PLOD2 PLOD3 PLP1 PMM2 PNKP PNPLA1 PNPLA2 PNPLA6 PNPT1 POC1A POLE POLG POLR3A POLR3B POMC PORCN POU1F1 PPARG PPIB PPOX PQBP1 PRKAR1A PRKDC PROP1 PRPS1 PSAT1 PSMB8 PSMC3IP PSPH PTDSS1 PTEN PTF1A PTH1R PTHLH PTPN11 PTPN22 PUF60 PUS1 PYCR1 PYGL RAB18 RAB23 RAB33B RAB3GAP1 RAB3GAP2 RAB40AL RAD21 RAD50 RAD51C RAF1 RAI1 RAPSN RARB RBBP8 RBCK1 RBM10 RBM28 RBM8A RDH11 RECQL4 RET RFT1 RFX6 RIN2 RIPK4 RIT1 RNASEH2A RNF168

Column: gim2017159x1.docx-2-Table_S2_1000_growth_associated_genes_from_MedGen_and_OMIM_9
Caption: Click here for additional data file
Genes (247): CCN6 DYNC2I1 DYNC2I2 NSD2 RNF213 RNF216 ROGDI ROR2 RPGRIP1L RPL11 RPL15 RPL26 RPL35A RPL5 RPS10 RPS17 RPS19 RPS24 RPS26 RPS29 RPS6KA3 RPS7 RSPH4A RSPH9 RTEL1 RTTN RUNX2 RYR1 SALL1 SALL4 SAR1B SAT1 SATB2 SBDS SC5D SCN4A SCN9A SCO1 SCRIB SDCCAG8 SDHA SDHAF1 SDHB SDHC SDHD SEC23A SECISBP2 SELENON SEMA3E SERPINF1 SERPINH1 SETBP1 SF3B4 SFXN4 SGCE SH3PXD2B SHH SHOC2 SHOX SHROOM4 SIL1 SIM1 SIX6 SKIC2 SKIC3 SLC10A2 SLC12A1 SLC16A1 SLC17A5 SLC19A2 SLC20A2 SLC25A13 SLC26A2 SLC26A3 SLC26A4 SLC29A3 SLC2A2 SLC34A1 SLC34A3 SLC35C1 SLC35D1 SLC37A4 SLC39A13 SLC39A4 SLC4A1 SLC4A4 SLC5A2 SLC5A5 SLC6A19 SLC6A8 SLC7A7 SLX4 SMAD4 SMARCA2 SMARCA4 SMARCAL1 SMARCB1 SMARCE1 SMC1A SMC3 SMOC1 SMPD1 SMS SNAI2 SNAP29 SNRPB SNRPN SOS1 SOST SOX11 SOX2 SOX3 SOX9 SP7 SPART SPINK5 SPINT2 SPR SPRTN SPTA1 SRCAP SRY STAC3 STAMBP STAT1 STAT3 STAT5B STEAP3 STIL STIM1 STING1 STK11 STRA6 STS STT3B STX16 SUCLA2 SUCLG1 SUMF1 SURF1 TAB2 TACO1 TAT TBC1D20 TBCE TBX1 TBX15 TBX22 TBX3 TBX5 TBX6 TCTN3 TECPR2 TERT TFAP2A TG TGDS TGFB1 TGFB3 TGM1 THRA THRB TINF2 TMCO1 TMEM165 TMEM216 TMEM237 TMEM67 TMEM70 TNFRSF11A TNFRSF11B TNFSF11 TNNI2 TNNT3 TP53 TP63 TPM2 TPO TRAPPC11 TRAPPC2 TREX1 TRH TRIM32 TRIM37 TRIP11 TRMT10A TRNT1 TRPS1 TRPV4 TSFM TSHB TSHR TSPYL1 TTC21B TTC7A TTC8 TTI2 TUBB4A TUBGCP6 TWIST1 TXNL4A UBR1 UCP3 UFD1 UQCC2 UQCC3 UROC1 UROD UROS USB1 USP9X VDR VLDLR VPS13A VPS13B VPS53 WDPCP WDR19 WDR35 WDR62 WDR73 WDR81 WFS1 WNT1 WNT5A WNT7A WRAP53 WRN WT1 WWOX XYLT1 YARS2 ZBTB16 ZBTB18 ZBTB20 ZBTB24 ZC4H2 ZDHHC15 ZEB2 ZFP57 ZFPM2 ZMPSTE24 ZMYND11 ZNF335 ZNF592 ZNF674 ZNF81

Column: gim2017159x1.docx-8-Gene; gim2017159x1.docx-9-Gene; gim2017159a.nxml--Gene
Caption: Click here for additional data file
Genes (26): ACAN ANKRD11 CASK CLCN5 COL2A1 CUL7 FGD1 FGFR3 FLNB GHSR HDAC6 IFT140 IGF1R IHH KAT6B KDM6A KRAS MAP2K1 MATN3 NF1 NPR2 PDE3A PDE4D PTPN11 SLC26A2 TRIM37
